Paper: PMC12219322
Gene lists read by software from the paper's tables and supplementary files (Rummagene). Names were converted to human gene symbols, whatever the organism studied; row order is not kept.

Column: 41467_2025_60192_MOESM4_ESM.xlsx-DE_analysis-MDS27-C22_7_High_Risk_vs_MDS27-C22_Low-Risk_-_Differential_Gene_Expression_analysis
Genes (517): NID2, SLC39A3, KDR, EMP2, RHAG, CD81, SPP1, PRTG, PGP, TNNI1, SLC2A3, DIAPH1, DAB2, TFPI, SERPINB1, PRKAR2B, AMD1, COPZ1, SDCBP, TAOK3, RBP1, SEMA6A, WFDC2, GAPT, KRT8, INKA1, CLSPN, COL6A1, ARL4C, FERMT2, BTG1, SDC4, KLF6, SELENOM, TCF4, FASN, PKM, DHRS9, PPP1R14A, DLK1, MSN, DMKN, TUSC3, S100A16, RAB27B, EIF3E, ODC1, LIN28A, HMGN5, GMPR, COL1A1, PSMD14, TPX2, TIMP3, CAMK2D, ALKBH7, SOX11, BMP2K, RGS18, VAMP8, C12orf75, ARRDC3, FCER1G, ARPC1B, GSTM3, GATA2, EIF4G1, TMEFF1, PPP1CB, RHOBTB3, ZBTB16, PIM1, MMD, RAB32, ELF1, CYP51A1, HAPLN1, DCN, GPRC5C, GLI3, C1QBP, SERPINH1, RNASEH2C, ID3, PLSCR1, RHOB, MFNG, F2R, DSP, PYCARD, HNRNPM, APOA1, MPIG6B, CIRBP, S100A4, HBG2, CCND3, LYL1, CNTNAP2, ATP5MC1, UGP2, TCAF1, COL6A2, MYH10, TALDO1, MAGED1, HAS2, SNCA, BLVRB, H1-4, SELENOP, CAVIN2, PRICKLE1, PRRX1, MKI67, FADS2, PRSS23, WSB1, PIK3CB, SIPA1L2, H1-5, HNRNPAB, ABCC4, LCP1, CRABP2, MX1, MDK, C12orf57, ZNF462, RGS5, HSPA9, ITGAV, SKIL, FXR1, BRI3, LAP3, CAMK1, LAT, GULP1, CPQ, ICAM2, TET1, RRAS, APLP2, ENAH, PSTPIP2, CTTNBP2, MAD2L2, AKAP19, CLDN6, SALL4, TMSB4X, MYL9, NMI, CD47, ACTC1, S100A10, ME1, DRAM1, PCBD1, GCSAML, STAT1, VIM, DUSP6, AHNAK, NCKAP1L, PLK2, ATP2B1, PMP22, ALDH2, MSMO1, MFAP2, SPI1, ITGB3, DDX21, SH3BGRL3, FLT1, MARCKSL1, LPL, TMEM54, BMP4, H1-2, MXRA8, MARCKS, CDKN2D, PRG2, ATP6V0A2, EIF2AK2, ITGA2B, S100A14, TIMM10, FDPS, FSCN1, ATP1B1, PTGR1, TYROBP, YAP1, TMEM98, ALDH1A1, CD84, MCM4, CALD1, AKAP12, HS6ST1, LIFR, SOST, FGFR1, RCN2, CCNB1IP1, GYPB, CDH2, H2AZ1, GP9, PERP, RGS19, CELF2, PLEK, TUBB2B, DOK4, MBNL1, MTA3, ANXA6, PFN1, EFNB2, NT5DC2, PNISR, ARHGDIB, TPM1, ANKRD1, TLN1, ARPC1A, GYPA, RUNX1, NHERF1, NR6A1, HBG1, MSX1, LST1, CYCS, RDX, NUCLEOLIN, TECRL, LYAR, EBP, GMNN, PEG10, MRPS34, INSIG1, YPEL5, CALU, NME1, NCF4, BIN1, MFGE8, BEX2, CCN1, OCIAD2, NOSTRIN, GTF2H5, FSTL1, MMP2, LDB2, COX7A2L, UCP2, TCIM, HBZ, BST2, EIF4A2, PCDH7, RPL22L1, KRT18, RABAC1, WNT5A, GPC3, ARHGAP18, TYMS, RBM3, SERPINE2, ENO1, WAS, BOD1, RCN1, BNIP3, FN1, CNN3, FADS1, HEY1, ID1, PALLD, UCHL5, TUBA1A, RGS10, PECAM1, RAMP2, CRMP1, LY6E, COLEC12, CTNNB1, MTSS1, ANGPT1, AMOTL2, EIF5A, PHGDH, TJP1, CTSV, CTSL, HBA1, APOA2, TGIF1, S100A6, TEAD1, GATA1, LTC4S, PPDPF, PKP2, BAMBI, IFIT1, CTSC, CTNNBL1, NFE2, BAZ1A, DUT, SEZ6L2, SEPTIN10, S100A11, IGF2BP2, OSTC, CKAP4, SPARC, IGFBP4, MCM7, HTRA1, HDC, GAD1, KIF5C, RBPMS, PSAT1, TEC, GATA3, STING1, CSNK1E, PFN2, DKC1, PDLIM2, USP15, FYB1, MYL4, TMSB15A, IER3, ISG15, HOMER3, GPSM3, CXADR, SOX4, AIF1, RAP1B, B2M, MRPS21, LAPTM5, ABI2, IFITM2, ARMCX2, KDELR1, EIF3L, TATDN1, FOS, TMEM256, PSME2, LMO4, SELENOW, AFP, SRGN, TTR, SNRPB, AP1S2, SERPINB6, CCND1, NPC2, ANXA2, MEST, NRP2, S100A13, MT-ATP8, EDIL3, DNMT1, SNRPD1, PCLAF, PTPN7, MSX2, TSPAN3, ST8SIA6, ZFP36L1, NAA38, IL32, DRAM2, RAB8A, APOE, SQLE, CMTM5, TUBB2A, CCNI, COMMD6, MT-ND4L, MEF2C, CAMTA1, NDUFB9, FBN2, GABRE, TFRC, ZEB2, SLC43A3, TPM3, PHLDA1, PPM1G, LIMCH1, CENPF, IFI6, CTTN, STXBP5, DBI, FLRT3, CD82, LAPTM4A, COL4A2, ICAM4, HCST, TSTD1, HLA-A, IFI27L2, COL1A2, WLS, TESC, NES, FXYD6, LPP, ITM2C, ITGA4, FAM89A, HSBP1, FCGRT, OAZ1, MMRN1, C12orf76, EMP3, CORO1A, BTK, CR1L, PODXL, GMFG, CD99, KRT19, UCHL1, APBB1IP, MPP1, BAG1, CSRP2, IGF2BP3, SPRY2, SYTL4, TNFSF10, THBS1, DNAJC9, KDM5B, TSPAN6, RBFOX2, H1-10, ARHGAP6, SLC3A2, PDZD8, KDELR2, CNRIP1, LARP1, SPN, LAPTM4B, H4C3, SAMSN1, DSG2, HMGA2, HBE1, PRKCB, RAC2, MGST3, COTL1, ID2, SP100, FBLN1, FERMT3, ACAT2, HERC2, COMT, HES6, TAGLN2, BASP1, SH3BGRL, LAMTOR1, JUN, SP110, LYN, HAND1, TMEM88, NREP, ANP32E, PRCP, GTF3A, ARHGAP29, LGALS1, PTGS1, NQO1, MYB, KLF1, ANK3, IGDCC3, MCM3, MYO6, BEX1, IFITM3, CRTAP

Column: 41467_2025_60192_MOESM5_ESM.xlsx-DEG_lists-Unnamed_1
Genes (296): FLNC, RHOB, ZNF506, PARVA, HRC, BGN, ZNF117, CTSV, TMEM108, RCAN3, COLEC12, MCAM, RBPMS, JPH4, LRRC75A, GALNT12, NCCRP1, UQCRHL, KYAT1, GSTA1, SEMA6A, COL6A1, EXD3, UCHL1, MYCT1, SYCE1L, RHBDD1, WNT11, PCSK1N, TRPM4, TNRC6C, PDLIM4, B9D1, LTBP4, RNF217, PLEC, DSP, TLNRD1, CSF3R, IFI27L2, PRTG, TTR, SEPTIN10, ATXN1, ALAS2, SMO, ZNF93, RUNX1T1, CNFN, HBM, TMEM91, DUSP15, STK32C, SERPINF1, NECAB3, FBLN2, ODAD3, IFT43, KLF10, TNFRSF13C, ARF5, SMIM24, SLC18A2, KDELR3, ITGA9, MXRA8, CKAP4, NTRK1, YPEL5, COQ8A, PSD, LARP6, GATA6, TAC3, PDE9A, PRRT2, KRT8, EMX1, NTS, DOCK6, PERP, SPRY1, PLPPR2, ANKS6, ECHDC3, FSTL1, THY1, GRAP2, ACTMAP, NCS1, PHYHD1, SULT1C4, MLF1, JUN, S100A6, HBD, PPM1N, AKAP12, C12orf76, PTPRF, STRA6, TUBB2B, APOA2, C1orf56, EGR1, NFKBIZ, COL25A1, SOCS3, ASIC4, AXL, ASPHD1, FBN2, EMID1, TSLP, RCBTB2, ADAMTSL4, CCND1, CRELD1, ZNF625, NT5M, DES, SH2D2A, TMEM164, TMEM54, ARRDC4, SLC25A37, SHC2, PCYOX1L, CPD, EMP2, LOXL1, COL23A1, ZNF765, DUSP14, NFATC2, MESP1, ABCA1, ZDHHC14, SLC43A2, ABCC3, ACTC1, MMD, B4GALNT4, SLITRK5, CDC42EP1, FZD7, PAPSS2, ACSS3, FLT1, DLL3, HVCN1, LXN, COL6A2, HTRA3, NOTCH3, NPDC1, MRC2, TMEM40, PALM, MPIG6B, INSR, PPM1J, TMEM150C, OBSCN, IGSF3, PRSS57, FOS, ORAI3, TCF4, MT-ATP6, CD83, FXYD6, HOXB9, TRIM71, BEX1, NFIC, SEZ6L2, GSTA2, PHLDA2, MMP2, RASL10A, MYCN, AFMID, NRP2, SCGN, FGFR3, REEP6, KDR, ZNF83, MEX3B, PGAP1, STON1, MICAL2, SORBS1, MT-ND3, OSBP2, ADRA2A, CD7, ACRBP, TXNIP, LY6E, CLYBL, AFP, FOSB, DOCK2, EDIL3, ZNF585A, CD44, SDC2, ZSCAN18, HAPLN1, CBLB, CPS1, OAT, KLK1, BTG2, MFAP2, SYNGR3, KRT19, MEIS3, TCEAL5, ZFP36L2, SELENOP, CRMP1, SH3YL1, ENO2, FCHO1, COL5A1, SMAGP, VSIG10L, PBX1, ZNF493, PLPPR3, SPATA20, FOXH1, SMIM1, TEK, SCAMP5, FSD1, SFRP5, TMEM185A, MXRA7, TSPAN13, DRAM2, ATP8B3, S100A16, LRRC4B, CASTOR1, LIN28A, CTSH, TESMIN, SOX11, PEAR1, PFN2, TSTD1, SLC9A9, CAT, NES, MYOZ3, EFNB3, ART4, SPINT1, ZNF462, TMEFF1, C1orf54, LDAF1, OLFM2, CREBRF, ART5, CYP2S1, HIBADH, BAIAP2, ACTA2, CAMK2D, NHLH2, F12, APOA1, CLIP3, DSG2, ARRDC3, LRMDA, FNDC10, FBXL20, BEX2, LETMD1, MAN2A2, AUTS2, LTBP3, CDH5, ENC1, HIF3A, COL4A2, FAM171B, ECSCR, ABHD4, CDC42EP5

Column: 41467_2025_60192_MOESM5_ESM.xlsx-DEG_lists-Unnamed_3
Genes (149): THBS1, SLC5A3, GTF3C6, VAMP8, HMGN5, RNASEH2B, ACAT2, MKI67, TK1, TIMM10, PARP14, HS6ST1, PARP9, ARG2, TNFRSF14, CORO1A, HNRNPD, DHRS9, H2AZ1, TUBA1B, MMRN1, CEBPZOS, SP100, PGP, CENPW, ISG15, TACC3, MTHFD1, CTNNBL1, LBR, UBR3, HNRNPM, BAG1, PSMC1, IL2RG, LAT, ENO1, S100A4, CACNA2D3, H1-5, TOP2A, SNF8, CALM1, PRDX1, EIF5, GTF3A, PTPRC, PF4, GP1BB, DTYMK, DIAPH1, TAF15, MRPS6, IFI16, PLEK, COL3A1, PTPN11, FHL2, PLSCR1, RABEP1, ADI1, DRAM1, SLA, HMGB1, H2AC12, EPSTI1, ANGPT1, MT-ATP8, PSME2, LMNA, RPN1, PHF19, LCP1, IRF7, TUBA1A, IFIT1, COMT, H1-3, EIF2AK2, ITGA4, CDK2AP1, HNRNPA2B1, H1-4, CEMIP2, GP9, RAB27B, STAT1, LAP3, FAM162A, NMI, WFDC1, TIMM8A, F2R, SKAP1, SRRT, GALNT1, RIGI, NME1, EBP, NSD1, MT-ND4L, PKM, BIN2, ZNF326, MRPL40, GCSAML, ANK1, MBNL1, CTTNBP2, CLSPN, FYB1, GAPT, ARHGAP30, ANXA1, TNFSF10, PSMB8, H4C3, ETF1, ADAR, SLCO4A1, DBI, ME1, NCF4, HES6, DTX3L, SYNGR1, SP110, FDPS, IFI6, ARHGAP18, PTPN7, IFIT3, GMNN, MEF2C, DDX39A, IFIH1, STING1, RHAG, FCGRT, TREML1, MRPL1, CMPK2, OAS1, AMD1, MX1, LTC4S, ALDH1A1, SRGN, BRI3BP

Column: 41467_2025_60192_MOESM5_ESM.xlsx-DEG_lists-Unnamed_6
Genes (74): LY6E, ACTC1, BEX2, BEX1, MLLT3, OXA1L, NR6A1, DOK4, SLC16A1, ST3GAL6, MACROD1, FAM89A, EVL, SORD, TNNI1, TMEM256, EIF3L, ABCB7, CREG1, IGDCC3, FOS, ARRDC3, HAS2, H1-10, CELF1, TXNIP, APOA2, HOXB9, SALL4, MSX1, PBX1, LYPD6B, ITGB3BP, HAPLN1, ALDH2, TMEFF1, TERF1, CLNS1A, RGS5, RESF1, PDGFRA, RGS4, AHCY, CRABP2, BAMBI, CNTNAP2, S100A6, ID2, HSD17B11, CCDC34, MAN2A1, LIN28A, LGR4, PRTG, EIF3E, APOA1, DUSP6, TTR, GATAD1, CSNK1E, PRRX2, CDX2, TECRL, PLIN2, MRPS21, ACVR2B, RBPMS, PFDN4, EIF2S3, CCNB1IP1, LSM6, ZFP36L1, KCNQ2, TMSB15A

Column: 41467_2025_60192_MOESM5_ESM.xlsx-DEG_lists-Unnamed_8
Genes (185): IFI6, F2R, SPINT2, MT-ATP8, NQO1, CTSZ, LMCD1, GRAMD2B, FRZB, SLPI, HSBP1L1, IGFBP3, MYL12B, RUNX1, SPATS2L, PLEK2, RHAG, TPM2, MGP, COL4A2, CD44, FILIP1L, CXCL14, FYB2, RRBP1, SPARC, ANXA2, RSPO2, APP, MT2A, RARRES2, IFIT3, S100A4, POSTN, COL5A1, C12orf75, COL4A1, ANXA3, FCGRT, TYROBP, TYMP, ITGA6, OLFML3, CCN2, ALDH1A1, PTGDS, CAV1, RGS18, COL3A1, MRGPRF, ARHGDIB, EZR, HBZ, NME1, CCND2, PRG2, SP100, HBA1, SH3BGRL3, NNMT, MME, FCER1G, DPP4, PLAC8, TGFBR2, ISG15, EPSTI1, HBEGF, FLNA, TAGLN, ARG2, IFI44L, NKAIN4, DCN, IFIT1, RAB27B, LRRC17, NEFM, SERPINE3, ITGA4, SVIP, MICA, AEBP1, TM4SF1, PTX3, PLAT, PARP9, SERPINF1, COL9A3, CD151, EVA1A, MYL12A, IFITM3, RBM3, CST3, STC1, FBXO2, STK26, MX1, OLR1, ARSJ, NT5E, CPQ, SLN, MYOF, HMOX2, CAVIN3, INHBA, CARD16, RAMP1, CTHRC1, EPAS1, FAM107B, GREM1, TRIML2, HBE1, TFAP2A, PDLIM2, S100A3, COL8A1, CAV2, MRPS6, ARHGAP18, MYH15, KRT7, LIMA1, EGFL6, TRIM25, NEFL, NTM, SLC5A12, VTN, PCSK1N, STMN2, LIMS1, CAVIN1, FERMT3, RHOC, AHNAK, TNFSF15, PHLDA2, LMNA, CHGB, MORC4, GOLGB1, ZFHX3, CEBPZOS, LGALS3BP, GLIPR1, CLDN15, PDGFC, APBB1IP, SLC2A1, CD47, DBI, HBG2, RAB32, TAGLN2, COL21A1, CLIC3, CDKN2B, EPS8L2, OGFRL1, ARL6IP5, ARSI, GSTM3, NFE2L1, TLN1, SULF1, ARHGAP29, CD9, PAPPA, COL8A2, HBG1, LGALS3, TIMP3, PDPN, AQP1, IGFBP5, UCHL1, MOXD1, PLP2, TSPO, IRF9, SPON2

Column: 41467_2025_60192_MOESM5_ESM.xlsx-DEG_lists-Unnamed_11
Genes (228): ZNF516, PIM3, LEF1, SOST, CCDC80, NFKBIE, FBLN2, BBC3, ID2, SOX11, PGM1, FLRT2, CHP1, KRT19, F2RL1, KAT7, THBD, VASH1, SLC16A1, BMPR1A, C14orf132, BAMBI, TMEM54, ACTC1, TGIF1, APLNR, ELP2, F2RL2, ID1, C1QTNF4, SORD, DYRK2, WDR86, QPCT, SLC38A2, DLL3, RUNX1T1, DOK4, APOA2, KCNQ2, COTL1, CPS1, USP31, LIMK1, GOSR2, LIN28A, ODC1, TMEM256, LRRC75A, TLNRD1, LAMC3, ADAMTS12, LPL, TLE3, BTBD2, JUN, SP6, SMTNL1, ARL4D, SPINT1, CCL2, BIK, NR6A1, PDK3, OARD1, BCAT1, AFMID, RGS5, S100A6, COLEC12, MMP9, AXL, TTR, MRPL10, SMAD7, CNTFR, TMSB15A, SGK1, CDKAL1, ALPK3, MYO7A, CACNA1A, ENO2, PRRX2, SAMSN1, GPC2, SNAPC2, TNR, MMP2, GRIN2A, SMAD6, SLC29A1, COL13A1, SBK1, RCBTB2, ART5, TMCC1, MTA1, LRIG3, MACROD1, PHC2, SLIT3, IER5L, METRN, HOXB2, TEK, CD300LG, PLA2G4C, IL32, ZNF521, FCN3, NOP53, EIF4B, TIAM1, IL4I1, ACYP1, RABGAP1L, MSX1, ZNF581, ZBTB44, SALL4, PRRT2, HAS2, SKIL, YPEL1, RAMP2, STK17A, TAC3, MAD2L2, CD24, NET1, ITGA9, APOA1, GPC6, RPL39, ACP5, EIF3L, FAM171A1, GATA4, INSYN2B, CTSV, RPL36A, GGT5, EPHB4, CREB5, MRPS21, LIAS, YAP1, NR2F2, STAP2, C12orf76, JPH4, ICAM1, SEC24B, TP53, MIDEAS, SOX7, TCIM, DRAM2, KDM7A, B4GALT2, CCNB1IP1, GPM6B, NTS, P3H2, RELB, CRABP2, ZCCHC24, BZW2, EIF3E, MEIS3, ARL4C, NID2, ECM1, PDE4B, DPH5, PRCP, TRIM71, LY6E, INSR, LHX1, MTURN, MACROH2A2, GDAP1L1, OXA1L, DYRK4, SORBS1, TGM2, IRF2BPL, LGALS1, ADGRG6, BCOR, PLTP, RNF217, CRMP1, BEX1, LEPR, PLPPR3, RHOB, CCNI, RAB3C, CBFB, PRTG, BCAS4, KLF2, SOX4, ENPP1, SLC7A7, CASTOR1, CPNE5, BRINP1, NTAQ1, PLLP, DDIT4, NAP1L1, NUP37, CRYL1, VIM, CCNG1, STK32C, RAB30, ENC1, EXD3, NR1D2, APBB1, ZFP36L1, MAF, MICAL2

Column: 41467_2025_60192_MOESM5_ESM.xlsx-DEG_lists-Unnamed_13
Genes (119): FAM107B, STAT1, CPQ, STC1, MT-ND4L, PCDH10, MYL4, THSD7A, COL4A1, GALNT1, A2M, HBZ, ARGLU1, GOLGB1, IFI6, ITGA1, TMEM100, S100A4, IFI44L, GJA5, SLC1A4, IFITM3, MECOM, SP100, FILIP1, DKK1, GJA1, DDX60L, HBG1, ALDH1A1, TMEM255B, MX1, FCER1G, GIMAP4, HBA1, SPTAN1, ESAM, IGFBP5, CD46, HPGD, IFIT3, RIGI, MTUS1, PLSCR1, APP, UNC5B, HNRNPM, INHBA, ISG15, NME1, NPR3, SAMHD1, IRF7, DTX3L, CLDN5, IFIH1, GYPB, SERPINB6, NCF4, CXCR4, TM7SF2, IGFBP3, BCLAF1, PRG2, LAT, COL4A2, UACA, PLEK, RHAG, RGS18, PARP14, CAVIN3, ACAT2, NNMT, NOTCH4, TNFSF10, ANGPT2, CTHRC1, SPN, PALMD, TRIM22, TRIM25, LUM, GATA1, TPM3, DIO3, ADGRV1, HOXB7, ARHGAP18, IFIT1, ITGA2B, PRXL2A, CD59, FCGRT, EPSTI1, HBG2, CLEC14A, TIMP3, NRG1, COL3A1, IL3RA, ATP11C, OAS1, CASP4, TGFBR2, IFIT5, EBP, ESM1, PARP9, NFE2L1, GAP43, RABGAP1, COMT, EIF2AK2, SPP1, CD63, DLK1, MT-ATP8, SORBS2

Column: 41467_2025_60192_MOESM5_ESM.xlsx-DEG_lists-Unnamed_16
Genes (283): FGFR3, KALRN, ZFP36L2, NEBL, SALL3, TFAP2A, TMEM92, CCDC71L, EFNA2, ACVR1B, PCOLCE2, ADAM28, IFI16, MRPS21, HAPLN1, SOWAHC, BST2, SLC2A3, PDPN, GABRB3, TMEM154, C11orf96, EDN1, ZNF627, DGKE, SNAI2, FST, SOX11, BCAS3, MBNL3, FBXL4, SOX9, SATB1, PRKAB2, STMN2, EDNRA, ID4, ALDH6A1, LHFPL6, CRMP1, PLAU, TNRC6C, ADAMTS19, ADA2, TRAF5, FBXL20, LY6E, PPM1L, NTS, SLC7A11, PDE7A, SGPP1, IGFBP4, RAP2C, PLCE1, TIAM1, DUSP6, PPP2R3B, BTBD2, BRAF, GRHL1, C1orf105, DMD, TOX3, EFHD1, FHL1, KBTBD7, ENO2, SLC7A2, SERPINB9, BOC, ACSS3, AXL, ZNF883, ZSWIM6, LNX1, PLAAT3, DNMT3B, CPS1, CECR2, RASGEF1B, SLC16A1, KIF5C, HEY1, TTR, SOCS3, TNFAIP3, EEF1A2, FOLR1, CACHD1, VIPAS39, ABCB4, SMAGP, C8orf58, ITGA2, WNT6, ZNF90, PDK1, PKDCC, MXI1, GSTO1, CHP1, SELENOP, ALPL, ZDHHC13, TENT5B, INTS6, PLCXD3, C19orf33, P3H2, AMOTL2, GAS1, CBX2, WDFY2, S100A14, SERPINE2, CIT, PGM1, NLGN4X, NEDD9, FGF2, APOA2, SHANK2, CSF2RA, LRRN1, SYDE2, TRIML2, KCNK12, CACNG8, NMNAT2, ARHGAP24, AFMID, HPGD, TXNIP, EIF5A2, WEE1, SALL1, LPL, PPP1R1A, USP18, PRSS16, CRABP1, LRRTM4, CBFB, TUBB2A, TRIM71, MUC15, ARF5, CLDN10, DHRS11, AUH, APOA1, ARL4D, RBM7, YPEL1, TGIF1, IFITM1, ELK4, STON1, KCNQ2, B3GNT7, INSR, AMER2, YPEL2, PPP1R13L, AFF1, NHSL1, UPP1, RIMS2, DUSP22, ABHD17C, CBLC, S100A6, TTYH1, PRRT2, C1orf54, LIN28A, LIFR, STOM, SOCS2, FGFR1, SOX2, ATP11A, ECHDC3, POU5F1, PPP1R2, FXYD6, YPEL3, MEIS3, GNG7, WDR54, RBP1, CDC14B, FRS2, CREBRF, SDC4, NR6A1, CTSV, CAMK2N1, FOS, CAP2, SH3GL3, FAM20A, EGR1, SORL1, CITED2, GULP1, TFAP2C, ZFP36L1, EXD3, DLC1, GAL, TYRO3, GABARAPL1, TMED8, CGN, FZD7, CA3, PXN, KLF6, CFD, ASS1, UGP2, SNX10, MYO1E, PLAG1, ZNRF2, FRAT2, SLIT3, SCAI, TCF4, CELF5, PLP1, PPM1N, SAT1, CTNND1, RAB3B, SOX4, TMEM91, IER3, FNDC4, TNNI3, LDB2, CAMK1G, RAB33B, SLC25A29, SLC19A2, JARID2, DRAXIN, IRX2, TESMIN, EIF3L, CREB5, PTPRG, SLCO2A1, NINL, NAV2, FOXP1, TBL1X, TLE4, PCMTD2, CREG1, PTAR1, COLEC12, ZNF585A, PRPS2, FOXH1, PAN3, ADGRV1, RXRA, CIMAP3, SMPX, PATJ, C1orf56, GNG4, ERMP1, MAGI3, TCF7L2, ARRDC3, KRT19, SPNS2, PTPN4, APELA

Column: 41467_2025_60192_MOESM5_ESM.xlsx-DEG_lists-Unnamed_18
Genes (162): ITGA2B, KCNMA1, FAM107B, TM7SF2, SLC43A3, CAST, NRK, MRPS6, CD9, MT-ND4L, RNASE1, EMILIN1, GPC3, RRBP1, MAML2, ISG15, NCF4, NCOA7, NME1, MAP1A, PPIC, TMT1A, TIMP3, KIF5B, GALNT1, IFITM2, TMEM97, COL6A3, CST3, ADAMTS1, ZHX1, CRH, TYROBP, TLN1, COL4A2, HBG2, ARL6IP5, MEF2C, S100A4, ATP5MC1, CPQ, FASN, PRRX1, EMP3, CCDC80, RDH10, COL1A1, HBG1, MT-ATP8, PCDH7, FADS2, IFI6, SYNPO2, IGDCC3, GYPB, FCER1G, PCOLCE, GYPC, GCSAML, TRIM24, ACAT2, COL4A1, SPARC, NDUFAF3, LUM, MYL4, SCD, HNMT, COL12A1, GOLGB1, GSTM3, COL11A1, RAC2, HHIP, ST6GALNAC3, CYTL1, PCSK1N, GUCY1A1, DCN, SQLE, COL1A2, PPP2R2B, GATA1, PIK3R1, HAND2, PGP, FDPS, HMGCR, STXBP5, SAMSN1, LAPTM5, FERMT3, PGRMC1, RHAG, TSHZ2, COL3A1, PLAGL1, IFITM3, TPM2, TMEM147, SULF2, HBZ, HDC, ABCC4, SYT10, HES1, GPC5, RGS18, AIF1, CYP51A1, FADS1, POSTN, COMT, DLK1, PTN, PLD3, PRG2, FCGRT, MXRA5, GTF3A, NAA38, EIF4EBP1, SPN, COL5A2, ANKS1A, MSX1, MMAB, ASAP1, MVD, EPB41L3, ADAMTS18, NDNF, COXFA4L3, PLEK, RAB32, CALY, ANGPT1, LYL1, CTTNBP2, LAYN, GMFG, IDI1, HBA1, PEG10, LAT, LMO2, PCDH9, HSPA5, CEBPZOS, PDIA4, ALDH1A1, PDIA3, TTC3, SLC16A10, ARHGDIB, DHCR7, MME, ERG28, FILIP1L, EBP, GAD1, CXCL14

Column: 41467_2025_60192_MOESM6_ESM.xlsx-Myeloid_Cluster_DE_analysis-Cluster_4_-_Myeloid_Cells_-_Differental_Gene_Expression_analysis_of_MDS_C22_vs_BU3_10_cells
Genes (69): EGR1, S100A6, FCGR2A, PRTN3, MRPS21, H1-0, OAS3, SLC5A3, CD14, SLC44A1, TIMP1, SEMA6B, EIF2AK2, AZU1, MPO, MS4A3, ISG15, LY6E, APOE, MX2, FOS, BPI, IFI44L, DUT, CD1D, CSTA, IFIT1, CFD, MX1, CCNL1, VCAN, MGST1, ASGR2, PTPRE, HLA-DRA, VSIG4, IFI30, PLEKHO1, LGALS1, CXCL8, ID1, ENG, LDHA, IFI6, LSP1, CCL2, SESN3, S100A4, CYP1B1, IFIT2, FNDC3B, HSP90B1, IL7R, HBA2, CHI3L1, VIM, CAT, COMT, MRPS6, HBZ, NCF4, NDRG2, DOCK2, IFIT3, HMGCS1, PDIA6, SPINT2, PKM, HBE1

Column: 41467_2025_60192_MOESM10_ESM.xlsx-Figure_4G-REAL_time_PCR
Genes (5): SPI1, LMO2, RUNX1, CEBPA, GATA2
